Source: Rummagene, which extracts columns of genes from supplementary tables. Genes are given as human symbols even where the study used another organism, and not in the table's order.

Genes (12): AMACR, KIT, PMEL, CA9, TFEB, SDHB, PAX8, SDHA, FH, TFE3, MME, KRT7
Column: Supplementary_Data2.pdf-0-Antibody

Paper: PMC11632410
